Source: Rummagene, which extracts columns of genes from supplementary tables. Genes are given as human symbols even where the study used another organism, and not in the table's order.

Genes (54): GPANK1 CTSC PARP8 RUNX1 DIDO1 TMPRSS4 IL15RA SLC7A14 MAFK CWH43 RGR SULF1 AGBL2 KIAA0753 BANP BMP4 SCMH1 EIF4E3 GDNF FHIT WNK4 LOC391322 GATA3 ZNF665 MKLN1 SLC2A5 GRSF1 ALG14 PGAP2 SNRNP35 NMBR PPP1R15A HOXA7 NCOR2 ATP5F1E GLRX HDGFL1 FANCC HFE EAPP RPP30 ARL6IP4 TTLL6 SVIL DENND3 RUBCN ZNF813 PSG1 COL4A1 NLRP5 LYPD5 PPWD1 GSTT1 CBFA2T3
Column: CCR3-6-14-s002.docx-0-Gene_Symbol
Caption: http://human-phenotype-ontology.github.io. We found 54 such differentially methylated genes (DMEG) in CDCS (Fig. 1D; Table **S2**)  Table S2. List of 54 genes that contain an Illumina Human Methyalation450 probe localized within a regulatory element (gene promoter, 5′UTR, and the region 1500 nt upstream of the transcription start site, TSS), which had a significant difference in the methylation level (>1.2 fold change at an FDR adjusted P‐value < 0.05) in the genome of the participant with Cri‐du‐chat syndrome  Click here for additional data file

Genes (15): ALG14 WNK4 COL4A1 CTSC KIAA0753 BMP4 SLC7A14 PGAP2 GATA3 RUNX1 RUBCN FANCC ATP5F1E RGR GDNF
Column: CCR3-6-14-s003.docx-0-Gene_Symbol
Caption: along with mutations in 13 other DMEGs (for the list of associations, see Table **S3**)  Table S3. List of genes differentially methylated in Cri‐du‐chat syndrome, which are known to be associated with a human inherited disease or human phenotypic abnormality. Data on the associations are represented based on the OMIM (Online Mendelian Inheritance in Man; https://omim.org/) and the HPO (The Human Phenotype Ontology; http://human-phenotype-ontology.github.io) data bases  Click here for additional data file

Genes (113): GNA12 ATF6B CCDC51 HFE DNAAF5 IL40 IQCE LYPD5 NMBR FANCC CDH4 CBFA2T3 ITPKB TMPRSS4 CWH43 CDH26 DGKQ CELF2 COL4A1 PCNX2 ZNF665 ADCK2 MAFK KIAA0753 GABRB3 HACL1 TGOLN2 C6orf47 BANP NFATC4 MACROH2A1 DENND3 SCMH1 PTPRG RBMS3 ZNF813 TALDO1 CEMIP SLC7A14 GLRX ADAP1 SVIL ITIH5 WNK4 PCDH9 OSBPL10 AGBL2 FHIT IL15RA VAV2 GDNF ALG14 GRSF1 PSG1 TRIM31 RPP30 PARP8 MTHFR NLRP5 LRP1B UNC13A DGKH TTLL13 TG CCHCR1 SULF1 RGR PGAP6 HDGFL1 ARL6IP4 RUNX1 SPATA22 GSTT1 TTLL6 SPATA2 LRCH1 FAM209B CFAP74 AKAP13 TAFA5 BMP4 PRDM16 CNKSR3 MCF2L HOXA7 CTSC SNRNP35 EAPP LOC391322 TMEM132C RGL2 TMEM163 GALNT9 PCNT SLC2A5 ESPN ATP5F1E PPP1R15A NSMCE2 CHLSN EIF4E3 EPAS1 LHPP NCOR2 RALYL AOPEP MMEL1 MKLN1 DIDO1 ZNF765 C1orf52 GJC2 GRK5
Column: CCR3-6-14-s001.docx-0-Relation_to_Genes_and_Regulatory_regions_2
Caption: CTRL (Fig. 1B). We identified 191 DMPs that were widespread throughout the genome (Table **S1**)  Table S1. List of 191 CpGs, which had a significant (Fold Change > 1.2; FDR adjusted P‐value < 0.05) difference in the methylation level (β‐value) in the participant with Cri‐du‐chat syndrome (CDCS) in comparison to control individuals (CTRL)  Click here for additional data file

Paper: PMC5771924
